Paper: PMC11527984
Gene lists read by software from the paper's tables and supplementary files (Rummagene). Names were converted to human gene symbols, whatever the organism studied; row order is not kept.

Column: 42003_2024_7065_MOESM5_ESM.xlsx-OMIM-Candidate_gene; 42003_2024_7065_MOESM5_ESM.xlsx-OMIA-Candidate_gene
Genes (48): ABCB10, ADAMTS14, AGT, ANKS1B, ARRB1, ASCL3, BCOR, CD59, CD99, CECR2, CMIP, COL25A1, CUX2, DDO, DHCR7, FGGY, FMO2, GOLPH3, HIVEP2, ITPRID1, KDM6A, LARGE1, LMBR1, LMTK2, MARK2, METAP2, METTL25, NALCN, NPHP1, NYAP1, PDIA4, PDZD2, PHACTR2, PITPNM2, PLCH2, PLD1, PNPLA4, PRKAG3, PROM2, SHROOM2, SLC35F3, SPAST, SPIDR, TGFBR2, TRIM66, UBA1, VPS36, ZNF316
